Gene lists read by software from the paper's tables and supplementary files (Rummagene). Names were converted to human gene symbols, whatever the organism studied; row order is not kept.

Genes (13): MT-ND2, MT-ATP8, MT-CO2, MT-CYB, MT-ATP6, MT-CO3, MT-CO1, MT-ND5, MT-ND1, MT-ND3, MT-ND4L, MT-ND4, MT-ND6
Column: main.nxml--Protein
Caption: major population that spans approximately 10 residues, with a median of around 45 nt (**Table 1**)  Features of human mitochondrial transcriptsND5COX1ND4CYTBND2ND1COX3COX2ATP6ND6ND3ND4LATP8

Paper: PMC3003153
